Paper: PMC12441778
Gene lists read by software from the paper's tables and supplementary files (Rummagene). Names were converted to human gene symbols, whatever the organism studied; row order is not kept.

Column: WRNA-16-e70024.nxml-TABLE_1-Protein
Genes (12): CELF2, CIRBP, CPEB1, CPEB4, CPSF4, CSTF2, FUS, PABPN1, PCF11, RBBP6, RBM10, SRSF7
